Source: Rummagene, which extracts columns of genes from supplementary tables. Genes are given as human symbols even where the study used another organism, and not in the table's order.

Genes (6): ANO5, LRP4, TCIRG1, LMNA, SEC24D, COL1A2
Column: 198_2025_Article_7413.nxml-Table_2-Gene

Genes (127): COL1A2, PPIB, LRP5, PLEKHM1, LEMD3, SP7, MMP9, ESR1, CD44, CADM1, SMAD9, ANO5, SPTBN1, MBL2, IDI1, CASR, MESD, RPS6KA5, ATAD3A, SERPINH1, PTHLH, SOX9, RUNX2, SOST, ETS2, DDX56, MBTPS2, BPGM, NOTCH2, PTH1R, PYCR1, LGR4, BMP1, KCNJ1, ATP5F1A, SPARC, BMP2, CTNNB1, ALPL, SLC8A1, FGFRL1, TNFRSF11A, P3H1, ZMPSTE24, FKBP10, FUBP3, WNT16, P4HB, PLXNB2, TMEM135, ANKH, DAAM2, TNFRSF11B, ATP5IF1, TGFB1, TCIRG1, MYO7A, CLCN7, STARD3NL, IKBKG, SEC24D, OSTM1, FBXO7, AMER1, PHEX, CCDC170, RPN2, PDLIM4, CLCN5, PLS3, LMNA, NSUN2, LRP4, GORAB, IBSP, SNX10, IFITM5, CTSK, WDR89, RIN3, TMEM38B, GGPS1, MMP2, GRB10, CALCA, KREMEN1, GFM1, CREB3L1, SFRP4, FDPS, GJA1, SLC34A3, KDELR2, DKK1, ENPP1, IDUA, FGF23, AQP1, SELENOW, SQSTM1, WNT1, SERPINF1, CALCR, ACP5, RSPO3, MVK, SLC2A2, SPP1, MIMS1, LEPROT, BGLAP, LRP6, SLCO2B1, SEM1, VDR, TENT5A, IFIH1, PLOD2, DMP1, TNFSF11, COL1A1, MVD, MAFB, CRTAP, GALNT3, CA2, FAM20C
Column: 198_2025_7413_MOESM1_ESM.docx-0-GENE_NAME; 198_2025_7413_MOESM1_ESM.docx-0-ENSEMBL_GENE_ID

Genes (23): COL1A1, TCIRG1, MAFB, PTH1R, MMP2, SLC34A3, ENPP1, AMER1, RUNX2, DMP1, LRP5, SQSTM1, TNFSF11, LMNA, NOTCH2, PLOD2, TMEM135, IDUA, ADAMTS2, ANO5, LRP4, COL1A2, ATP5F1A
Column: 198_2025_7413_MOESM1_ESM.docx-2-Unnamed_0

Paper: PMC12064449
